Paper: PMC6833095
Gene lists read by software from the paper's tables and supplementary files (Rummagene). Names were converted to human gene symbols, whatever the organism studied; row order is not kept.

Column: molecules-24-03725.nxml--Gene
Caption: factors ZEB1 and ZEB2 were much lower in ISL-treated SKOV3 cells than untreated ones (**Table 1**)  Expression of EMT-Associated Genes in untreated (control) vs ISL-treated SKOV3 cells (ISL)SMAD2SNAI1SNAI2SNAI3SOX10SPARCSPP1STAT3STEAP1TCF3TCF4TFPI2TGFB1TGFB2TGFB3TIMP1TMEFF1MEM132ATSPAN13TWIST1VCANVIMVPS13AWNT11WNT5AWNT5BZEB1ZEB2
Genes (27): AHNAK, AKT1, BMP1, BMP2, BMP7, CALD1, CAMK2N1, CAV2, CDH1, CDH2, COL1A2, COL3A1, COL5A2, CTNNB1, DSC2, DSP, EGFR, ERBB3, ESR1, F11R, FN1, FOXC2, FZD7, GNG11, GSC, GSK3B, IGFBP4

Column: molecules-24-03725.nxml--Gene_1
Genes (27): DESI1, IL1RN, ILK, ITGA5, ITGAV, ITGB1, JAG1, KRT14, KRT19, KRT7, MAP1B, MMP2, MMP3, MMP9, MSN, MST1R, NODAL, NOTCH1, NUDT13, OCLN, PDGFRB, PLEK2, PTK2, PTP4A1, RAC1, RGS2, SERPINE1

Column: molecules-24-03725.nxml--Gene_2
Genes (27): SMAD2, SNAI1, SNAI2, SNAI3, SOX10, SPARC, SPP1, STAT3, STEAP1, TCF3, TCF4, TFPI2, TGFB1, TGFB2, TGFB3, TIMP1, TMEFF1, TSPAN13, TWIST1, VCAN, VIM, VPS13A, WNT11, WNT5A, WNT5B, ZEB1, ZEB2
